Paper: PMC12256536
Gene lists read by software from the paper's tables and supplementary files (Rummagene). Names were converted to human gene symbols, whatever the organism studied; row order is not kept.

Column: Table1.xlsx-Sheet1-targets
Genes (164): ABCG5 ENPP1 CCL5 TCF7L2 ESR1 BDNF TIMP1 CYP3A4 AGER PLA2G7 LMNA HAMP APOA2 FTO UGT1A1 INSR IL17A IGFBP3 IL6 PLAT RBP4 MMP9 ABCA1 VCAM1 SPP1 SERPINE1 CP CCL2 SOD1 APOB CD40 ADRB2 CBS LPL BRCA1 TNF MPO CETP CYP11B2 EGF BRAF LPA RETN ACE IL1A GHR CAT HMOX1 CD36 TNFRSF11B IRS1 APOA5 VEGFA NFKB1 NPPA F7 IGF1 MMP3 SOD2 EGFR APOC3 ALB BMP2 SELE PDX1 HNF4A SELP GHRL INS PCSK9 PRKAG2 FLT1 IL1B DNMT1 TTR SERPINA1 AKT1 PTEN HNF1B MTTP LIPA AGTR1 FGF23 PPARGC1A F2 MTHFR AGT LCN2 ARG1 G6PD PPARA EDN1 KCNJ11 TLR2 APOA1 HNF1A GNAS REN NR3C1 XDH CTNNB1 APP CYP19A1 NPY CST3 LEP KNG1 LCAT NPPB PON1 GPT NR1H4 ABCB4 TLR4 LEPR PPARG GYS1 WFS1 SLC2A2 CDKN2B ICAM1 NR3C2 GGT1 PMM2 SLC17A5 ABCG8 CXCL8 IL10 DNM1L SCARB2 BSCL2 IFNG VWF C3 HP PTH GLA IL4 TF MYH9 GCK SLC2A1 CRP LDLR SREBF1 PNPLA2 PYGM KCNQ1 HMGCR APOE ALMS1 CFTR NLRP3 TGFB1 POMC FBN1 IL1RN NOS3 CCL3 NOS2 CUBN SLCO1B1 LIPC ADIPOQ
